Paper: PMC7271655
Gene lists read by software from the paper's tables and supplementary files (Rummagene). Names were converted to human gene symbols, whatever the organism studied; row order is not kept.

Column: EMBR-21-e48885.nxml--WT_TMT_Jacalin_T1_wt_0_5_T2_wt_0_5_T3_wt_0_5_in_all_3_clones
Caption: affected by the loss of each transferase, we investigated which proteins were glycosylated by GalNAc‐T**1**  Isoform‐selective glycositesGeneFLRT3LDLRERLIN2CD9EXTL3SEL1LGALNT5MIA3ST6GAL1MAN1B1TGOLN2IGFBP7IGF1RNUCB1STIM1PNPLA6TGFBR2CA9RTN4RL1CKAP4
Genes (20): MIA3, CA9, MAN1B1, IGFBP7, CKAP4, RTN4RL1, TGFBR2, CD9, ST6GAL1, TGOLN2, FLRT3, PNPLA6, ERLIN2, EXTL3, STIM1, IGF1R, LDLR, SEL1L, NUCB1, GALNT5
